Source: Rummagene, which extracts columns of genes from supplementary tables. Genes are given as human symbols even where the study used another organism, and not in the table's order.

Genes (618): ALX3 ARGFX ARNT2 ASCL1 ATF2 ATF3 ATF4 ATF6 ATF7 ATOH7 BACH1 BACH2 BARHL1 BARHL2 BARX1 BARX2 BATF BATF3 BCL11A BCL6 BCL6B BHLHA15 BHLHE22 BHLHE23 BHLHE40 BHLHE41 BNC2 BSX CDX1 CDX2 CDX4 CEBPA CEBPB CEBPD CEBPE CEBPG CLOCK CREB1 CREB3 CREB3L1 CREB3L4 CREM CTCF CTCFL CUX1 CUX2 DBP DLX1 DLX6 DMRT3 DMRTA1 DMRTA2 DMRTC2 DPRX DRGX DUX4 DUXA E2F1 E2F2 E2F3 E2F4 E2F6 E2F7 E2F8 EBF1 EBF3 EGR1 EGR2 EGR3 EGR4 EHF ELF1 ELF2 ELF3 ELF4 ELK1 ELK3 ELK4 EMX1 EMX2 EN1 EN2 EOMES EPAS1 ERF ESR1 ESR2 ESRRA ESRRB ESX1 ETS1 ETS2 ETV1 ETV2 ETV3 ETV4 ETV5 ETV6 ETV7 EVX1 EVX2 FERD3L FEV FEZF2 FIGLA FLI1 FOS FOSL1 FOSL2 FOXA1 FOXA2 FOXA3 FOXB1 FOXC1 FOXC2 FOXD1 FOXD2 FOXD3 FOXE1 FOXF2 FOXG1 FOXH1 FOXI1 FOXK1 FOXK2 FOXL1 FOXN3 FOXO4 FOXO6 FOXP1 FOXP2 FOXP3 FOXP4 FOXS1 GABPA GATA1 GATA2 GATA4 GATA5 GATA6 GBX1 GBX2 GCM1 GCM2 GFI1 GLI3 GLIS1 GLIS2 GLIS3 GMEB2 GRHL1 GRHL2 GSC GSC2 GSX1 GSX2 HAND2 HES1 HES2 HES5 HES6 HES7 HESX1 HEY1 HEY2 HIC2 HIF1A HINFP HLF HMBOX1 HNF1A HNF1B HNF4A HNF4G HOXA1 HOXA10 HOXA2 HOXA3 HOXA4 HOXA5 HOXA6 HOXA7 HOXA9 HOXB1 HOXB13 HOXB2 HOXB3 HOXB4 HOXB5 HOXB6 HOXB7 HOXB8 HOXB9 HOXC10 HOXC11 HOXC12 HOXC13 HOXC4 HOXC8 HOXC9 HOXD10 HOXD11 HOXD12 HOXD3 HOXD4 HOXD8 HOXD9 HSF1 HSF2 HSF4 IKZF1 IKZF2 INSM1 IRF2 IRF3 IRF4 IRF5 IRF6 IRF7 IRF8 IRF9 ISL2 ISX JDP2 JUN JUNB JUND KLF1 KLF10 KLF11 KLF12 KLF13 KLF14 KLF15 KLF16 KLF17 KLF2 KLF3 KLF4 KLF5 KLF6 KLF7 KLF9 LBX1 LBX2 LHX2 LHX5 LHX6 LHX9 LIN54 LMX1A LMX1B MAF MAFA MAFF MAFK MAX MAZ MEF2A MEF2B MEF2C MEF2D MEIS1 MEIS2 MEIS3 MEOX1 MEOX2 MGA MITF MIXL1 MLX MLXIPL MNT MNX1 MSANTD3 MSC MSX1 MSX2 MTF1 MXI1 MYB MYBL1 MYBL2 MYC MYCN MYF5 MYF6 MYOD1 MYOG MZF1 NEUROD1 NEUROG1 NEUROG2 NFATC3 NFATC4 NFE2 NFIA NFIB NFIC NFIL3 NFIX NFKB1 NFKB2 NFYA NFYB NFYC NHLH1 NHLH2 NKX2-2 NKX2-3 NKX2-4 NKX2-5 NKX2-8 NKX6-1 NKX6-2 NKX6-3 NOTO NR1D1 NR1D2 NR1I2 NR1I3 NR2C1 NR2C2 NR2F1 NR2F2 NR2F6 NR3C1 NR3C2 NR4A1 NR4A2 NR5A1 NR6A1 NRL OLIG1 OLIG2 OLIG3 ONECUT1 ONECUT2 ONECUT3 OSR1 OSR2 OTX1 OTX2 OVOL1 OVOL2 PATZ1 PAX1 PAX2 PAX3 PAX4 PAX5 PAX6 PAX8 PAX9 PBX1 PBX2 PBX3 PDX1 PGR PHOX2A PHOX2B PITX1 PITX2 PITX3 PKNOX1 PKNOX2 PLAG1 PLAGL2 POU1F1 POU2F1 POU2F2 POU2F3 POU3F1 POU3F2 POU3F3 POU3F4 POU4F1 POU4F2 POU4F3 POU5F1 POU5F1B POU6F1 POU6F2 PPARD PPARG PRDM1 PRDM9 PROP1 PROX1 PRRX1 PRRX2 RARA RARB RARG RAX RAX2 RBPJ REL RELA RELB REST RFX1 RFX2 RFX3 RFX4 RFX5 RFX7 RHOXF1 RORA RORB RORC RREB1 RUNX2 RUNX3 RXRB RXRG SATB1 SCRT1 SCRT2 SHOX SIX1 SIX2 SMAD2 SMAD3 SMAD5 SNAI1 SNAI2 SNAI3 SOHLH2 SOX10 SOX12 SOX13 SOX14 SOX15 SOX18 SOX2 SOX21 SOX4 SOX8 SOX9 SP1 SP2 SP3 SP4 SP5 SP8 SP9 SPDEF SPIB SPIC SREBF1 SREBF2 SRF SRY STAT1 STAT3 TBP TBR1 TBX1 TBX15 TBX18 TBX19 TBX2 TBX20 TBX21 TBX3 TBX4 TBX5 TBXT TCF12 TCF21 TCF3 TCF4 TCF7 TCF7L1 TCF7L2 TCFL5 TEAD1 TEAD2 TEAD3 TEAD4 TEF TFAP2A TFAP2B TFAP2C TFAP2E TFAP4 TFCP2 TFDP1 TFE3 TFEB TFEC TGIF1 TGIF2 TGIF2LX TGIF2LY THAP1 THRA THRB TLX2 TP53 TP63 TP73 TRPS1 TWIST1 UNCX USF1 USF2 VAX1 VAX2 VENTX VEZF1 VSX1 VSX2 XBP1 YY2 ZBED1 ZBED2 ZBED4 ZBTB11 ZBTB12 ZBTB14 ZBTB17 ZBTB18 ZBTB24 ZBTB26 ZBTB32 ZBTB33 ZBTB6 ZBTB7A ZBTB7B ZBTB7C ZEB1 ZFP14 ZFP42 ZFP57 ZIC1 ZIC4 ZIC5 ZIM3 ZKSCAN1 ZKSCAN3 ZKSCAN5 ZNF135 ZNF136 ZNF140 ZNF143 ZNF148 ZNF157 ZNF16 ZNF175 ZNF184 ZNF189 ZNF211 ZNF213 ZNF214 ZNF24 ZNF257 ZNF263 ZNF274 ZNF281 ZNF282 ZNF317 ZNF320 ZNF324 ZNF331 ZNF341 ZNF343 ZNF35 ZNF354A ZNF354C ZNF382 ZNF384 ZNF410 ZNF416 ZNF417 ZNF418 ZNF449 ZNF454 ZNF460 ZNF524 ZNF528 ZNF530 ZNF547 ZNF549 ZNF558 ZNF574 ZNF582 ZNF610 ZNF652 ZNF667 ZNF669 ZNF675 ZNF677 ZNF680 ZNF682 ZNF684 ZNF692 ZNF701 ZNF707 ZNF708 ZNF740 ZNF75A ZNF75D ZNF76 ZNF766 ZNF768 ZNF770 ZNF784 ZNF8 ZNF816 ZNF85 ZNF93 ZSCAN16 ZSCAN21 ZSCAN29 ZSCAN31 ZSCAN4
Column: 12859_2024_5995_MOESM2_ESM.xlsx-Vertebrate_PWMs-Unnamed_1

Genes (31): KLF10 KLF12 KLF14 KLF15 KLF16 KLF5 KLF7 MAZ MEIS1 PATZ1 PRDM9 RREB1 SP1 SP2 SP4 SP5 SP8 VEZF1 ZBED4 ZNF135 ZNF148 ZNF257 ZNF281 ZNF320 ZNF384 ZNF454 ZNF460 ZNF530 ZNF701 ZNF740 ZNF93
Column: 12859_2024_5995_MOESM6_ESM.xlsx-Random_dataset-Unnamed_7

Genes (26): KLF1 KLF10 KLF12 KLF14 KLF15 KLF16 KLF4 KLF5 KLF7 MAZ PATZ1 PRDM9 SP1 SP2 SP3 SP4 SP5 SP9 ZBED4 ZNF148 ZNF257 ZNF281 ZNF384 ZNF460 ZNF530 ZNF610
Column: 12859_2024_5995_MOESM6_ESM.xlsx-Pentose_phosphate_pathway-Unnamed_1

Paper: PMC11613939
